Paper: PMC11358508
Gene lists read by software from the paper's tables and supplementary files (Rummagene). Names were converted to human gene symbols, whatever the organism studied; row order is not kept.

Column: 41467_2024_51848_MOESM1_ESM.pdf-8-Marker
Genes (12): CCR7 CD14 CD28 CD4 CD69 CD8A CXCR5 FAS KLRC1 LAMP1 TLR2 TNF

Column: 41467_2024_51848_MOESM4_ESM.xlsx-Suppl_Figure_9a-Unnamed_2
Genes (114): ABCA1 ACKR3 AREG ATF3 ATP2B1 B4GALT1 B4GALT5 BCL2A1 BCL3 BCL6 BIRC3 BTG1 BTG3 CCL2 CCL5 CCND1 CD44 CD69 CD80 CD83 CDKN1A CFLAR CSF1 CXCL10 CXCL11 DUSP1 DUSP2 DUSP4 DUSP5 EDN1 EHD1 ETS2 F2RL1 F3 FOSL1 FOSL2 G0S2 GADD45A GCH1 GEM GFPT2 GPR183 HBEGF ICAM1 ID2 IER3 IER5 IFIT2 IL15RA IL18 IL1B IL23A IL6 INHBA IRF1 IRS2 KDM6B KLF10 KLF2 KLF6 KLF9 LDLR LIF LITAF MAP2K3 MAP3K8 MARCKS MCL1 MXD1 NAMPT NFIL3 NFKB1 NFKBIA NFKBIE NINJ1 NR4A1 NR4A3 PANX1 PDE4B PER1 PFKFB3 PLAUR PLEK PPP1R15A PTX3 REL RELB RIGI RIPK2 RNF19B SDC4 SERPINB2 SERPINB8 SERPINE1 SLC16A6 SLC2A3 SLC2A6 SOCS3 SOD2 SPHK1 SPSB1 SQSTM1 STAT5A TIPARP TLR2 TNF TNFAIP3 TNFRSF9 TNIP1 TNIP2 TRAF1 VEGFA ZC3H12A ZFP36

Column: 41467_2024_51848_MOESM4_ESM.xlsx-Suppl_Figure_9b-Unnamed_2
Genes (110): ABCA1 AREG ATF3 ATP2B1 B4GALT1 B4GALT5 BCL2A1 BCL3 BCL6 BHLHE40 BIRC2 BMP2 BTG1 BTG3 CCL5 CCNL1 CD44 CD69 CD83 CDKN1A CEBPB CSF1 DENND5A DUSP2 DUSP4 DUSP5 EGR2 EGR3 FOSB FOSL1 FOSL2 GADD45A GADD45B GCH1 GEM GPR183 ICAM1 ID2 IER5 IFIT2 IFNGR2 IL1B IL23A JAG1 JUNB KDM6B KLF10 KLF2 KLF6 KLF9 KYNU LDLR LIF LITAF MAFF MAP2K3 MAP3K8 MCL1 MXD1 NAMPT NFAT5 NFE2L2 NFIL3 NFKB1 NFKBIA NFKBIE NINJ1 NR4A1 NR4A2 NR4A3 PANX1 PDE4B PER1 PFKFB3 PLAU PMEPA1 PPP1R15A PTGER4 PTPRE PTX3 REL RELA RELB RIGI RNF19B SERPINB8 SERPINE1 SGK1 SLC16A6 SLC2A3 SMAD3 SNN SOCS3 SPHK1 SPSB1 SQSTM1 STAT5A TANK TIPARP TLR2 TNFAIP2 TNFAIP3 TNFRSF9 TNFSF9 TNIP2 TRAF1 TRIB1 VEGFA ZBTB10 ZC3H12A

Column: 41467_2024_51848_MOESM4_ESM.xlsx-Suppl_Figure_10a-Unnamed_1
Genes (59): ATAD2 BIRC5 BRCA1 BUB1B CCNB2 CDC20 CDCA3 CDK1 CDKN3 CENPE CENPM CIT DCK DCTPP1 DEPDC1 DIAPH3 DLGAP5 DSCC1 E2F8 ESPL1 HELLS HMMR KIF18B KIF2C KIF4A LMNB1 LUC7L3 MAD2L1 MCM2 MCM3 MCM4 MCM5 MCM6 MCM7 MELK MKI67 MSH2 MYBL2 NBN NCAPD2 NUDT21 NUP107 PAICS PLK1 POLE RAD51AP1 RRM2 SHMT1 SPAG5 SPC25 STMN1 TCF19 TIPIN TK1 TMPO TOP2A TRIP13 UBE2T XPO1

Column: 41467_2024_51848_MOESM4_ESM.xlsx-Suppl_Figure_10b-Unnamed_1
Genes (53): ABCA1 ATP2B1 BCL6 BHLHE40 CCNL1 CD44 CD83 CDKN1A CEBPB DUSP4 DUSP5 FOSL2 GADD45A GADD45B GEM GPR183 ID2 IER5 IRS2 KDM6B KLF2 KLF6 KLF9 MAFF MAP2K3 MAP3K8 MXD1 NAMPT NFIL3 NFKB2 NFKBIA NFKBIE NINJ1 NR4A2 NR4A3 PDE4B PER1 PFKFB3 PHLDA1 PLK2 PPP1R15A PTGER4 REL RHOB RNF19B SLC2A3 SQSTM1 TIPARP TNFAIP3 TNIP2 YRDC ZBTB10 ZC3H12A
